Paper: PMC7080958
Source: Rummagene, which extracts columns of genes from supplementary tables. Genes are given as human symbols even where the study used another organism, and not in the table's order.

Column: Table_4.XLS-Supplementary_Table_4-Supplementary_Table_4_The_COSMIC_genes_that_were_detected_by_GISTIC_algorithm
Caption: Figure 2. Thirty-one genes were known cancer genes and listed in COSMIC database (37) (**Supplementary Table 4**)  Click here for additional data file
Genes (31): FSTL3, RECQL4, FAT1, PTPRD, NFE2L2, CD274, STK11, CBFA2T3, PIK3CA, PTEN, PDCD1LG2, RB1, CDKN2A, U2AF1, LRP1B, FHIT, CANT1, AKT1, NSD3, EGFR, FGFR1, MDM2, BIRC3, TCF3, GNA11, MAP2K2, ERBB2, TFEB, RNF213, CDK6, ASPSCR1
